Paper: PMC11129193
Gene lists read by software from the paper's tables and supplementary files (Rummagene). Names were converted to human gene symbols, whatever the organism studied; row order is not kept.

Column: jm4c00220.nxml-Table_5-Unnamed_0
Genes (9): BLK, BMX, EGFR, ERBB2, ERBB4, ITK, JAK3, TEC, TXK

Column: jm4c00220_si_001.pdf-40-Unnamed_0
Genes (59): AAK1, ABL1, ABL2, ACVR1, ACVR1B, ACVR2A, ACVR2B, ACVRL1, AKT1, AKT2, AKT3, ALK, ANKK1, AURKA, AURKB, AURKC, AXL, BLK, BMP2K, BMPR1A, BMPR1B, BMPR2, BMX, BRAF, BRSK1, BRSK2, BTK, BUB1, CAMK1, CAMK1D, CAMK1G, CAMK2A, CAMK2B, CAMK2D, CAMK2G, CAMK4, CAMKK1, CAMKK2, CASK, CDK11A, CDK11B, CDK13, CDK2, CDK3, CDK4, CDK5, CDK7, CDK8, CDK9, CDKL1, CDKL2, CDKL3, CDKL5, COQ8A, COQ8B, MAP3K5, MAP3K6, NUAK1, PTK6

Column: jm4c00220_si_001.pdf-40-Unnamed_1
Genes (63): CDC42BPG, CHEK1, CHEK2, CIT, CLK1, CLK2, CLK3, CLK4, CSF1R, CSK, CSNK1A1, CSNK1A1L, CSNK1D, CSNK1E, CSNK1G1, CSNK1G2, CSNK1G3, CSNK2A1, CSNK2A2, DAPK1, DAPK2, DAPK3, DCLK1, DCLK2, DCLK3, DDR1, DDR2, DMPK, DYRK1A, DYRK1B, DYRK2, EGFR, EIF2AK1, EPHA1, EPHA2, EPHA3, EPHA4, EPHA5, EPHA6, EPHA7, EPHA8, EPHB1, EPHB2, EPHB3, EPHB4, EPHB6, ERBB2, ERBB3, ERBB4, ERN1, FER, FES, FGFR1, FGFR2, FGFR3, MAPK1, MAPK15, MAPK3, MAPK7, MATK, PTK2, STK17A, STK17B

Column: jm4c00220_si_001.pdf-40-Unnamed_2
Genes (62): CHUK, CILK1, EIF2AK4, FGFR4, FGR, FLT1, FLT3, FLT4, FRK, FYN, GAK, GRK1, GRK2, GRK3, GRK4, GRK7, GSK3A, GSK3B, HASPIN, HCK, HIPK1, HIPK2, HIPK3, HIPK4, HUNK, IGF1R, IKBKB, INSR, INSRR, IRAK1, IRAK3, IRAK4, ITK, JAK1, JAK2, JAK3, KIT, LATS1, LATS2, LCK, LIMK1, LIMK2, LRRK2, LTK, LYN, MAK, MAP3K1, MAP3K13, MAP3K15, MAP3K2, MAP3K3, MAP3K4, MAP4K1, MAP4K2, MAP4K3, MAP4K4, MAP4K5, MAPK10, MAPK8, MAPK9, STK10, STK11

Column: jm4c00220_si_001.pdf-40-Unnamed_3
Genes (60): CDC42BPA, CDC42BPB, CDK16, CDK17, CDK18, MAP2K1, MAP2K2, MAP2K3, MAP2K4, MAP2K5, MAP2K6, MAP2K7, MAP3K10, MAP3K11, MAP3K9, MAPKAPK2, MAPKAPK5, MARK1, MARK2, MARK3, MARK4, MAST1, MELK, MERTK, MET, MINK1, MKNK1, MKNK2, MST1, MST1R, MTOR, MUSK, MYLK, MYLK2, MYLK4, MYO3A, MYO3B, NEK1, NEK10, NEK11, NEK2, NEK3, NEK4, NEK5, NEK6, NEK7, NEK9, NIM1K, NLK, OSR1, PAK1, PAK2, PAK3, PAK4, PAK5, PAK6, STK24, STK26, STK3, STK38L

Column: jm4c00220_si_001.pdf-40-Unnamed_4
Genes (57): CDK14, CDK15, DSTYK, EIF2AK2, PDGFRA, PDGFRB, PDPK1, PHKG1, PHKG2, PI4KB, PIK3C2B, PIK3C2G, PIK3CA, PIK3CB, PIK3CD, PIK3CG, PIKFYVE, PIM1, PIM2, PIM3, PIP4K2B, PIP4K2C, PIP5K1A, PIP5K1C, PKMYT1, PKN1, PKN2, PLK1, PLK2, PLK3, PLK4, PRKCD, PRKCE, PRKCH, PRKCI, PRKCQ, PRKD1, PRKD2, PRKD3, PRKG1, PRKG2, PRKX, PTK2B, RAF1, RET, RIOK1, RIOK2, RIOK3, RIPK2, RIPK4, ROCK1, ROCK2, ROS1, RPS6KA1, RPS6KA4, RPS6KA5, SIK3

Column: jm4c00220_si_001.pdf-40-Unnamed_6
Genes (8): MAP3K19, MAP3K20, STK25, STK32A, STK32B, STK32C, WNK4, ZAP70

Column: jm4c00220_si_003.xlsx-compound_10-Unnamed_1; jm4c00220_si_003.xlsx-comnpound_25-Unnamed_1; jm4c00220_si_003.xlsx-compound_27-Unnamed_1
Genes (359): AAK1, ABL2, ACVR1, ACVR1B, ACVR2A, ACVR2B, ACVRL1, AKT1, AKT2, AKT3, ALK, ANKK1, AURKA, AURKB, AURKC, AXL, BLK, BMP2K, BMPR1A, BMPR1B, BMPR2, BMX, BRAF, BRSK1, BRSK2, BTK, BUB1, CAMK1, CAMK1D, CAMK1G, CAMK2A, CAMK2B, CAMK2D, CAMK2G, CAMK4, CAMKK1, CAMKK2, CASK, CDC42BPA, CDC42BPB, CDC42BPG, CDK11A, CDK11B, CDK13, CDK14, CDK15, CDK16, CDK17, CDK18, CDK2, CDK3, CDK4, CDK5, CDK7, CDK8, CDK9, CDKL1, CDKL2, CDKL3, CDKL5, CHEK1, CHEK2, CHUK, CILK1, CIT, CLK1, CLK2, CLK3, CLK4, COQ8A, COQ8B, CSF1R, CSK, CSNK1A1, CSNK1A1L, CSNK1D, CSNK1E, CSNK1G1, CSNK1G2, CSNK1G3, CSNK2A1, CSNK2A2, DAPK1, DAPK2, DAPK3, DCLK1, DCLK2, DCLK3, DDR1, DDR2, DMPK, DSTYK, DYRK1A, DYRK1B, DYRK2, EGFR, EIF2AK1, EIF2AK2, EPHA1, EPHA2, EPHA3, EPHA4, EPHA5, EPHA6, EPHA7, EPHA8, EPHB1, EPHB2, EPHB3, EPHB4, EPHB6, ERBB2, ERBB3, ERBB4, ERN1, FER, FES, FGFR1, FGFR2, FGFR3, FGFR4, FGR, FLT1, FLT3, FLT4, FRK, FYN, GAK, GRK1, GRK2, GRK3, GRK4, GRK7, GSK3A, GSK3B, HASPIN, HCK, HIPK1, HIPK2, HIPK3, HIPK4, HUNK, IGF1R, IKBKB, IKBKE, INSR, INSRR, IRAK1, IRAK3, IRAK4, ITK, KDR, KIT, LATS1, LATS2, LCK, LIMK1, LIMK2, LRRK2, LTK, LYN, MAK, MAP2K1, MAP2K2, MAP2K3, MAP2K4, MAP2K5, MAP2K6, MAP2K7, MAP3K1, MAP3K10, MAP3K11, MAP3K13, MAP3K15, MAP3K19, MAP3K2, MAP3K20, MAP3K3, MAP3K4, MAP3K5, MAP3K6, MAP3K9, MAP4K1, MAP4K2, MAP4K3, MAP4K4, MAP4K5, MAPK1, MAPK10, MAPK15, MAPK3, MAPK7, MAPK8, MAPK9, MAPKAPK2, MAPKAPK5, MARK1, MARK2, MARK3, MARK4, MAST1, MATK, MELK, MERTK, MET, MINK1, MKNK1, MKNK2, MST1, MST1R, MTOR, MUSK, MYLK, MYLK2, MYLK4, MYO3A, MYO3B, NEK1, NEK10, NEK11, NEK2, NEK3, NEK4, NEK5, NEK6, NEK7, NEK9, NIM1K, NLK, NTRK1, NTRK2, NTRK3, NUAK1, NUAK2, OSR1, PAK1, PAK2, PAK3, PAK4, PAK5, PAK6, PDGFRA, PDGFRB, PDPK1, PHKG1, PHKG2, PI4KB, PIK3C2B, PIK3C2G, PIK3C3, PIK3CA, PIK3CB, PIK3CD, PIK3CG, PIKFYVE, PIM1, PIM2, PIM3, PIP4K2B, PIP4K2C, PIP5K1A, PIP5K1C, PKMYT1, PKN1, PKN2, PLK1, PLK2, PLK3, PLK4, PRKCD, PRKCE, PRKCH, PRKCI, PRKCQ, PRKD1, PRKD2, PRKD3, PRKG1, PRKG2, PRKX, PTK2, PTK2B, PTK6, RAF1, RET, RIOK1, RIOK2, RIOK3, RIPK1, RIPK2, RIPK4, ROCK1, ROCK2, ROS1, RPS6KB1, SBK1, SGK1, SGK2, SGK3, SIK2, SIK3, SLK, SNRK, SRC, SRMS, SRPK1, SRPK2, SRPK3, STK10, STK11, STK16, STK17A, STK17B, STK24, STK25, STK26, STK3, STK32A, STK32B, STK32C, STK33, STK35, STK36, STK38L, STK39, SYK, TAOK1, TAOK2, TAOK3, TBK1, TEC, TEK, TESK1, TGFBR1, TGFBR2, TIE1, TLK1, TLK2, TNIK, TNK1, TNK2, TNNI3K, TRPM6, TSSK1B, TSSK3, TTK, TXK, TYRO3, ULK1, ULK2, ULK3, VRK2, WEE1, WEE2, WNK1, WNK2, WNK3, WNK4, ZAP70

Column: jm4c00220_si_003.xlsx-compound_10-Unnamed_2; jm4c00220_si_003.xlsx-comnpound_25-Unnamed_2; jm4c00220_si_003.xlsx-compound_27-Unnamed_2
Genes (389): AAK1, ABL1, ABL2, ACVR1, ACVR1B, ACVR2A, ACVR2B, ACVRL1, AKT1, AKT2, AKT3, ALK, ANKK1, AURKA, AURKB, AURKC, AXL, BLK, BMP2K, BMPR1A, BMPR1B, BMPR2, BMX, BRAF, BRSK1, BRSK2, BTK, BUB1, CAMK1, CAMK1D, CAMK1G, CAMK2A, CAMK2B, CAMK2D, CAMK2G, CAMK4, CAMKK1, CAMKK2, CASK, CDC42BPA, CDC42BPB, CDC42BPG, CDK11A, CDK11B, CDK13, CDK14, CDK15, CDK16, CDK17, CDK18, CDK19, CDK2, CDK3, CDK4, CDK5, CDK7, CDK8, CDK9, CDKL1, CDKL2, CDKL3, CDKL5, CHEK1, CHEK2, CHUK, CILK1, CIT, CLK1, CLK2, CLK3, CLK4, COQ8A, COQ8B, CSF1R, CSK, CSNK1A1, CSNK1A1L, CSNK1D, CSNK1E, CSNK1G1, CSNK1G2, CSNK1G3, CSNK2A1, CSNK2A2, DAPK1, DAPK2, DAPK3, DCLK1, DCLK2, DCLK3, DDR1, DDR2, DMPK, DSTYK, DYRK1A, DYRK1B, DYRK2, EGFR, EIF2AK1, EIF2AK2, EIF2AK4, EPHA1, EPHA2, EPHA3, EPHA4, EPHA5, EPHA6, EPHA7, EPHA8, EPHB1, EPHB2, EPHB3, EPHB4, EPHB6, ERBB2, ERBB3, ERBB4, ERN1, FER, FES, FGFR1, FGFR2, FGFR3, FGFR4, FGR, FLT1, FLT3, FLT4, FRK, FYN, GAK, GRK1, GRK2, GRK3, GRK4, GRK7, GSK3A, GSK3B, HASPIN, HCK, HIPK1, HIPK2, HIPK3, HIPK4, HUNK, IGF1R, IKBKB, IKBKE, INSR, INSRR, IRAK1, IRAK3, IRAK4, ITK, JAK1, JAK2, JAK3, KDR, KIT, LATS1, LATS2, LCK, LIMK1, LIMK2, LRRK2, LTK, LYN, MAK, MAP2K1, MAP2K2, MAP2K3, MAP2K4, MAP2K5, MAP2K6, MAP2K7, MAP3K1, MAP3K10, MAP3K11, MAP3K12, MAP3K13, MAP3K14, MAP3K15, MAP3K19, MAP3K2, MAP3K20, MAP3K3, MAP3K4, MAP3K5, MAP3K6, MAP3K7, MAP3K9, MAP4K1, MAP4K2, MAP4K3, MAP4K4, MAP4K5, MAPK1, MAPK10, MAPK11, MAPK12, MAPK13, MAPK14, MAPK15, MAPK3, MAPK4, MAPK6, MAPK7, MAPK8, MAPK9, MAPKAPK2, MAPKAPK5, MARK1, MARK2, MARK3, MARK4, MAST1, MATK, MELK, MERTK, MET, MINK1, MKNK1, MKNK2, MST1R, MTOR, MUSK, MYLK, MYLK2, MYLK3, MYLK4, MYO3A, MYO3B, NEK1, NEK10, NEK11, NEK2, NEK3, NEK4, NEK5, NEK6, NEK7, NEK9, NLK, NTRK1, NTRK2, NTRK3, NUAK1, NUAK2, OXSR1, PAK1, PAK2, PAK3, PAK4, PAK5, PAK6, PDGFRA, PDGFRB, PDPK1, PHKG1, PHKG2, PI4KB, PIK3C2B, PIK3C2G, PIK3C3, PIK3CA, PIK3CB, PIK3CD, PIK3CG, PIKFYVE, PIM1, PIM2, PIM3, PIP4K2B, PIP4K2C, PIP5K1A, PIP5K1C, PKMYT1, PKN1, PKN2, PLK1, PLK2, PLK3, PLK4, PNCK, PRKAA1, PRKAA2, PRKACA, PRKACB, PRKCD, PRKCE, PRKCH, PRKCI, PRKCQ, PRKD1, PRKD2, PRKD3, PRKG1, PRKG2, PRKX, PRP4K, PTK2, PTK2B, PTK6, RAF1, RET, RIOK1, RIOK2, RIOK3, RIPK1, RIPK2, RIPK4, ROCK1, ROCK2, ROS1, RPS6KA1, RPS6KA2, RPS6KA3, RPS6KA4, RPS6KA5, RPS6KA6, RPS6KB1, SBK1, SGK1, SGK2, SGK3, SIK1, SIK2, SLK, SNRK, SRC, SRMS, SRPK1, SRPK2, SRPK3, STK10, STK11, STK16, STK17A, STK17B, STK24, STK25, STK26, STK3, STK32A, STK32B, STK32C, STK33, STK35, STK36, STK38, STK38L, STK39, STK4, SYK, TAOK1, TAOK2, TAOK3, TBK1, TEC, TEK, TESK1, TGFBR1, TGFBR2, TIE1, TLK1, TLK2, TNIK, TNK1, TNK2, TNNI3K, TRPM6, TSSK1B, TSSK3, TTK, TXK, TYK2, TYRO3, ULK1, ULK2, ULK3, VRK2, WEE1, WEE2, WNK1, WNK2, WNK3, WNK4, YES1, ZAP70
